Paper: PMC8114846
Gene lists read by software from the paper's tables and supplementary files (Rummagene). Names were converted to human gene symbols, whatever the organism studied; row order is not kept.

Column: medscimonit-27-e930639.nxml--Target
Caption: increases the expression of G6PD and transketolase (TKT), facilitating proliferation of RCC cells [69] (**Table 2**)  miRNAs act as oncogenes in renal cancer. A summary of miRNAs name, specimen types, targeted messenger RNAs, functions and clinical applicant is providedTSC1IMPA2ST3GalIVFRK and PTENFOXO3 and occludinBTG3SMAD4BMPR1BDKK1, KLF6DKK3TRAF6RIPK3SLC4A4PTEN, PDCD4OCT2E-cadherin and αE-cateninPNRC2
Genes (11): BTG3 TSC1 RIPK3 BMPR1B IMPA2 SMAD4 PNRC2 DKK3 ST3GAL4 SLC4A4 TRAF6
